Paper: PMC11212425
Gene lists read by software from the paper's tables and supplementary files (Rummagene). Names were converted to human gene symbols, whatever the organism studied; row order is not kept.

Column: 13018_2024_Article_4869.nxml-Table_1-Target_gene
Genes (10): COL1A1, CXCL5, GAPDH, IL1B, IL6, MKX, MMP3, PTGS2, SLC7A11, TNMD
